Paper: PMC3681163
Gene lists read by software from the paper's tables and supplementary files (Rummagene). Names were converted to human gene symbols, whatever the organism studied; row order is not kept.

Column: tacg-3-041.nxml--Gene
Caption: recurrently found and that present clinical repercussions in MM are listed below and in **Table 1**  Genetic findings in MM; correlations with disease manifestations and prognosisBCL1FGFR3/MMSETCCND3MAFC-MYCPAX-5RB1CKS1BP53
Genes (7): MAF CCND1 RB1 PAX5 CKS1B TP53 CCND3
